Paper: PMC4801456
Gene lists read by software from the paper's tables and supplementary files (Rummagene). Names were converted to human gene symbols, whatever the organism studied; row order is not kept.

Column: koni-05-02-1081328.nxml--Gene
Caption: Green mixture (Quantace, QT615). Forward and reverse primer pairs were designed as shown in **Table 1**  Primers used in RT-PCR analysisCXCR3CCR5CCR9CCR10VLA-4TLR5HPRT
Genes (6): CCR10, CCR5, CCR9, CXCR3, HPRT1, TLR5
